Paper: PMC12708442
Gene lists read by software from the paper's tables and supplementary files (Rummagene). Names were converted to human gene symbols, whatever the organism studied; row order is not kept.

Column: 432_2025_6365_MOESM1_ESM.docx-0-ACAT2
Genes (313): ACIN1 ADAR ADNP AHNAK ALB ALDH1A1 ALDOA ALDOB ALYREF ARGLU1 ARID1A ARID3A ARID3B ARPP19 BCLAF1 BOLA2 BRD4 BTF3 BZW1 BZW2 C19orf53 CACYBP CALD1 CALM1 CALML5 CALR CBR1 CBX3 CBX5 CCNA2 CCT5 CD2BP2 CDC5L CDV3 CDYL CEBPZ CFDP1 CHD4 CHERP CNN2 CNN3 COPS4 CRABP2 CSRP1 CSRP2 CWC15 DDX17 DDX18 DDX21 DDX39A DDX39B DDX3X DDX41 DDX42 DDX46 DDX5 DECR1 DFFA DHRS7 DHX16 DHX9 EAF1 ECHDC1 EDF1 EEF1A1 EEF1G EEF2 EHMT2 EIF3D EIF3J EIF4G1 EIF4G2 EIF4H EMG1 ENO1 ENSA FABP5 FAM50A FKBP3 FLYWCH2 FUBP1 G6PD GAPDH GATAD2A GATAD2B GFAP GIGYF2 GTF2F1 GTF2I H1-2 H1-3 H1-5 H2AJ H2AX H2AZ1 H2AZ2 H2BC12 H2BC13 H2BC14 H2BC15 H2BC17 H2BC18 H2BC21 H2BC26 H2BC3 H2BC5 H2BC9 H3-3A H3C1 H3C15 H4C1 HCFC1 HDAC1 HDAC2 HDGF HDGFL2 HEXIM1 HLTF HMGA1 HMGB1 HMGN1 HMGN2 HMGN3 HMGN4 HNRNPA1 HNRNPC HNRNPD HNRNPF HNRNPH1 HNRNPK HNRNPL HNRNPM HNRNPU HSDL2 HSPE1 IARS2 IFI16 IK IKZF1 ILF2 ILF3 IRF2BP2 JMJD1C JPT1 JPT2 KHDRBS1 KHSRP KIF2C KRT1 KRT10 LAP3 LCP1 LDHB LEMD3 LGALS1 LRPPRC LSP1 MAGOH MAGOHB MAP2K4 MAPRE1 MBD2 MBP MDC1 MKI67 MNDA MPHOSPH6 MSN MTA1 MTA2 MYH13 NCDN NEFL NHLRC2 NOC3L NOLC1 NONO NOP2 NPM1 NSUN2 NUCKS1 NUCLEOLIN NUDT21 NUDT5 NUP133 NUP50 PABPC1 PABPN1 PAK2 PARP1 PCBP1 PCBP2 PCMT1 PCNP PDAP1 PDLIM1 PES1 PFKM PFKP PFN1 PGK1 PHC3 PHF6 PKM POLDIP3 PPIA PPIL4 PPM1G PPP1CB PPP1CC PPP1R2B PRAM1 PRCC PRDX1 PRKDC PRPF6 PSMA7 PSMC1 PSME3IP1 PTBP1 PTMA RACGAP1 RALYL RAN RANBP2 RB1 RBM10 RBM14 RBM17 RBM25 RBM39 RBMX RCC2 RECQL RFC1 RFC4 RIMS1 RPA1 RPL13 RPL14 RPL22 RPL24 RPL29 RPL5 RPS11 RPS23 RPS27A RRP1B RSL1D1 S100A11 S100A4 S100A6 SAFB SARNP SATB1 SET SF3A1 SF3B1 SFPQ SH3GL1 SMARCA5 SMARCC1 SMARCC2 SMC3 SNRPA1 SOD1 SPR SRP14 SRRM1 SRRM2 SSB STMN1 SUB1 SUMO2 TCOF1 TERF2 THOC2 THRAP3 THUMPD1 TKT TMA7 TMPO TMSB4X TOP2B TP53 TPM4 TPR TRIM28 TRIR TSSC4 U2AF2 U2SURP UBE2E1 UBE2M UPF1 VARS1 VIM WAS WBP11 WDR33 WIZ XPO5 XRCC4 YLPM1 ZC3H18 ZC3H4 ZMYM3 ZNF207 ZNF280C ZNF706 ZNFX1 ZRANB2 ZYX
